Source: Rummagene, which extracts columns of genes from supplementary tables. Genes are given as human symbols even where the study used another organism, and not in the table's order.

Genes (5): CD163, CD209, CD86, MRC1, TLR4
Column: DataSheet2.pdf-1-Unnamed_0

Paper: PMC12857300
